Paper: PMC9727179
Source: Rummagene, which extracts columns of genes from supplementary tables. Genes are given as human symbols even where the study used another organism, and not in the table's order.

Column: DataSheet1.PDF-16-B
Caption: Click here for additional data file
Genes (6): C6, C2, C5, C12orf57, C9, C4A

Column: DataSheet1.PDF-16-C
Caption: Click here for additional data file
Genes (6): C3, C4A, C6, C12orf57, C9, C7

Column: DataSheet1.PDF-16-D; DataSheet1.PDF-19-D_1
Caption: Click here for additional data file
Genes (8): C12orf57, C3, PLAC8, C2, C5, C4A, C9, C7

Column: DataSheet1.PDF-16-A_1
Caption: Click here for additional data file
Genes (6): C4A, C9, PLAC8, C3, C6, SUPT20H

Column: DataSheet1.PDF-16-C_1; DataSheet1.PDF-29-C
Caption: Click here for additional data file
Genes (5): C12orf57, C6, C4A, C3, C7

Column: DataSheet1.PDF-16-D_1; DataSheet1.PDF-28-Atom_5
Caption: Click here for additional data file
Genes (8): SUPT20H, C6, C2, C7, C5, C9, C4A, C3

Column: DataSheet1.PDF-19-B
Caption: Click here for additional data file
Genes (5): C2, C4A, C9, C12orf57, C5

Column: DataSheet1.PDF-19-C
Caption: Click here for additional data file
Genes (7): C12orf57, C9, C4A, C2, C6, PLAC8, C3

Column: DataSheet1.PDF-19-D
Caption: Click here for additional data file
Genes (7): C2, C9, C7, C5, C12orf57, C3, C4A

Column: DataSheet1.PDF-19-B_1
Caption: Click here for additional data file
Genes (5): C5, C2, C9, C4A, C7

Column: DataSheet1.PDF-19-C_1
Caption: Click here for additional data file
Genes (6): C12orf57, C3, C9, PLAC8, C6, C4A

Column: DataSheet1.PDF-21-Atom
Caption: Click here for additional data file
Genes (10): SUPT20H, C5, C9, C2, C6, PLAC8, C12orf57, C3, C7, C4A

Column: DataSheet1.PDF-23-Atom
Caption: Click here for additional data file
Genes (8): PLAC8, C12orf57, C9, C3, C6, C7, C5, C2

Column: DataSheet1.PDF-23-Atom_3
Caption: Click here for additional data file
Genes (6): C5, C3, SUPT20H, C2, C6, C4A

Column: DataSheet1.PDF-24-B
Caption: Click here for additional data file
Genes (5): C12orf57, C7, C2, C9, C6

Column: DataSheet1.PDF-24-C
Caption: Click here for additional data file
Genes (5): C9, C12orf57, C3, C5, C6

Column: DataSheet1.PDF-24-D
Caption: Click here for additional data file
Genes (6): C9, C5, C4A, PLAC8, C6, C12orf57

Column: DataSheet1.PDF-24-D_1
Caption: Click here for additional data file
Genes (6): C12orf57, C4A, C2, C6, SUPT20H, C3

Column: DataSheet1.PDF-28-Atom_2
Caption: Click here for additional data file
Genes (8): PLAC8, C12orf57, C5, C6, C2, C9, C7, C4A

Column: DataSheet1.PDF-29-B
Caption: Click here for additional data file
Genes (5): C6, C2, C9, C4A, C5

Column: DataSheet1.PDF-29-D
Caption: Click here for additional data file
Genes (7): C2, C9, C6, C5, C7, C3, PLAC8

Column: DataSheet1.PDF-29-A_1
Caption: Click here for additional data file
Genes (6): C2, PLAC8, C3, C4A, SUPT20H, C12orf57

Column: DataSheet1.PDF-29-B_1
Caption: Click here for additional data file
Genes (5): C5, C4A, C2, C3, C9

Column: DataSheet1.PDF-29-C_1
Caption: Click here for additional data file
Genes (6): C4A, C7, C6, C2, C12orf57, C3
